Source: Rummagene, which extracts columns of genes from supplementary tables. Genes are given as human symbols even where the study used another organism, and not in the table's order.

Genes (5): ASCL1 ATOH1 NEUROD1 POU2F3 YAP1
Column: 43018_2022_415_MOESM11_ESM.xlsx-Extended_Data_Fig_4a-subtype

Genes (2061): A1BG A3GALT2 AATF ABAT ABCA2 ABCB9 ABCC9 ABCD3 ABHD12B ABHD16B ABHD8 ABLIM2 ABR ABT1 ACACB ACAN ACSF3 ACTA1 ACTG1 ACTL6B ACTN3 ACTR3B ACTRT2 ACVRL1 ADAM19 ADAM29 ADAM8 ADAMTS10 ADAMTS15 ADAMTS2 ADAMTS20 ADAMTS7 ADAMTSL2 ADAP1 ADCK2 ADCY1 ADCY2 ADCYAP1R1 ADD1 ADGRA1 ADGRA2 ADGRB1 ADGRB2 ADGRD1 ADGRG1 ADGRL4 ADH1B ADHFE1 ADM2 ADORA2B ADRA1A ADRA2A ADRA2B ADRA2C ADRB3 AGA AGAP1 AGAP2 AGPAT2 AGPAT3 AGRN AHNAK AIRE AK3 AK7 AKNA AKR7L ALCAM ALG10 ALG10B ALPK3 ALS2CL ALX1 ALX3 ALX4 AMH AMPD2 AMZ1 ANG ANK1 ANKK1 ANKMY1 ANKRD13B ANKRD23 ANKRD24 ANKRD27 ANKRD30A ANKRD30B ANKRD33B ANKRD35 ANKS1A ANO3 ANO4 ANXA2 AP2A2 AP5Z1 APBA2 APBB1IP APC2 APLP1 ARAP1 ARAP3 ARHGAP39 ARHGAP45 ARHGDIG ARHGEF1 ARHGEF10 ARHGEF17 ARHGEF33 ARHGEF4 ARID1B ARID3C ARL5C ARL8B ASAP2 ASB10 ASB18 ASCL4 ASIC2 ASPG ASS1 ATF7IP2 ATOH1 ATP10A ATP11A ATP13A3 ATP2C2 ATP8B2 ATP8B3 ATP9B ATXN10 AVP AVPR1A B3GNT2 B3GNT6 B4GALNT1 BAHCC1 BAIAP2 BARHL1 BARHL2 BARX1 BARX2 BBIP1 BCAN BCAS1 BCL11B BCL2L11 BEST2 BHLHE23 BHMT BMP1 BMPER BNIP3 BOD1L2 BOP1 BRD9 BRSK2 BSND BST1 BSX BTBD17 BTNL3 BUB3 C12orf42 C12orf56 C14orf180 C14orf39 C16orf96 C17orf107 C1QL1 C1QL4 C1QTNF8 C1orf141 C1orf87 C1orf94 C2CD3 C2CD4C C2CD4D C3 C5orf52 C6orf132 C6orf58 C6orf62 CA4 CA5A CACNA1A CACNA1B CACNA1E CACNA1G CACNA1H CACNA1I CACNA2D4 CACNG3 CACTIN CALCB CALN1 CAMK2B CAMK2N1 CAMKMT CAPN15 CAPN2 CARD11 CARM1 CARMIL2 CASZ1 CAVIN2 CBFA2T3 CBLN1 CCDC13 CCDC154 CCDC157 CCDC166 CCDC167 CCDC177 CCDC187 CCDC40 CCDC60 CCDC81 CCDC85C CCDC88B CCDC88C CCDC91 CCDC9B CCK CCND3 CCNE1 CCNG1 CCNI2 CCNP CCT8L2 CD109 CD163L1 CD1B CD1E CD24 CD248 CD300A CD34 CD81 CD8A CDC25B CDC34 CDC42BPB CDC42SE2 CDCA4 CDH17 CDH18 CDH22 CDH26 CDH4 CDHR2 CDHR5 CDK12 CDK5R1 CDKL3 CDKN2A CDKN3 CDS2 CDX2 CEACAM3 CELF3 CELF4 CELF5 CELSR3 CENPW CEP170B CEP295NL CERKL CERS3 CES3 CFAP144 CFAP157 CFAP251 CFAP46 CFAP99 CFHR4 CFTR CGB1 CGGBP1 CHAT CHD2 CHD5 CHD7 CHFR CHL1 CHLSN CHRD CHRM3 CHRNE CHST3 CHSY3 CIDEC CILP2 CIMAP1D CIROZ CIRSR CITED4 CKLF-CMTM1 CKM CLDN11 CLDN23 CLDN4 CLDN6 CLEC14A CLEC3A CLEC4C CLEC6A CLIC6 CLXN CMIP CNBD1 CNGB1 CNGB3 CNTN4 COL12A1 COL18A1 COL20A1 COL26A1 COL4A1 COL4A2 COL5A1 COL6A1 COL6A2 COL9A2 COLEC11 COMMD3-BMI1 COQ10B CORO1A CORO1C CORO2B COX10 COX18 COX4I1 COX7A1 COX7B2 COXFA4L2 CPE CPEB3 CPLANE2 CPLX1 CPLX2 CPN1 CPNE7 CPNE8 CPXM2 CPZ CR1L CRACDL CRB2 CREB5 CRHBP CRIM1 CRIPTO CRISPLD1 CRISPLD2 CROCC CROCC2 CRP CRYAB CRYGD CRYGN CSF3R CSMD3 CSNK1A1L CSNK1D CSNK1G3 CSRNP2 CTBP2 CTDP1 CTIF CTNNA2 CTNND2 CTSZ CUEDC1 CUL9 CUX2 CXCL5 CYP26C1 CYP2B6 CYREN CYS1 CYTH1 CYTH2 DAB2IP DBX1 DCBLD1 DCHS2 DCLK1 DCSTAMP DCTD DCTN1 DDAH2 DEFA5 DEFB115 DENND2A DENND3 DGKD DGKQ DHH DIABLO DICER1 DIDO1 DIO3 DIP2C DLEU7 DLGAP1 DLGAP2 DLGAP3 DLK1 DLL3 DLX1 DLX2 DLX4 DMBX1 DMGDH DMRT1 DMRT2 DMRT3 DMRTA2 DNAAF3 DNAAF5 DNAH1 DNAH17 DNAH2 DNAH5 DNAJA3 DNAJB12 DNAJB5 DNM2 DNMT3A DOCK1 DOCK3 DOT1L DPEP1 DPF3 DPP6 DPPA3 DPYS DRC11L DRD4 DRD5 DSC3 DSCAML1 DTNB DTX1 DUOX1 DUOX2 DUOXA2 DUSP26 DUSP29 DUSP4 DYNLT5 E2F4 E2F8 E4F1 EBF2 EBF3 EBF4 ECRG4 EDAR EDDM3B EED EEF1A2 EEFSEC EEPD1 EFNA1 EFNA2 EFR3A EFR3B EHD1 EHMT1 EID3 EIF3F EIF5 EIPR1 ELANE ELAPOR2 ELAVL2 ELAVL4 ELFN1 ELFN2 ELOVL6 EMB EMILIN2 EMP2 EMX1 EMX2 EN1 EN2 ENTPD2 ENTREP1 EOMES EPB41L1 EPB41L4B EPHA10 EPHA2 EPHA3 EPHA6 EPHB1 EPHB6 EPHX3 EPN1 EPS8L1 ERCC1 ERG ESPN ESPNL ESRP2 ESRRG ETS1 ETV2 ETV3 EVPL EVX1 EVX2 EXOC1L EXOC3L4 EXOSC2 EYA1 F10 FAM163B FAM170A FAM20A FAM217A FAM53A FAM53B FAM78A FAM8A1 FANCC FARP1 FAT1 FBLN7 FBN3 FBXL16 FBXL18 FBXL20 FBXO17 FBXO34 FBXO41 FCAR FCGR1A FERD3L FEZF1 FEZF2 FFAR2 FGF12 FGF5 FGF8 FGF9 FGFBP1 FGFR3 FGFRL1 FGR FHAD1 FLT4 FMNL1 FMO5 FOCAD FOLH1 FOSL2 FOXA2 FOXB1 FOXB2 FOXC1 FOXD1 FOXD2 FOXD4 FOXD4L5 FOXE1 FOXF1 FOXF2 FOXI1 FOXI2 FOXL1 FOXL2 FOXO6 FOXP1 FOXP2 FOXP4 FRAT1 FRMD1 FSCN2 FZD10 FZD2 FZD5 FZD8 GAA GABRA2 GABRB3 GABRD GABRG1 GABRG2 GABRG3 GAD1 GADD45G GALM GALNT17 GALNT9 GALP GALR1 GAREM1 GAREM2 GARIN5B GAS2L1 GAS6 GATA2 GATA3 GATA4 GATA6 GBX2 GCC1 GCGR GCK GCM2 GCN1 GDF1 GDF6 GDF7 GDNF GFI1B GFOD1 GFRA1 GFRA2 GHR GHSR GINS2 GJA3 GJB2 GJB6 GLG1 GLI2 GLI3 GLRX3 GLS2 GMDS GMPR GNB1L GNG13 GNG7 GNGT1 GNPDA2 GOLM1 GOT2 GP6 GP9 GPAT3 GPC1 GPNMB GPR12 GPR132 GPR20 GPR39 GPR62 GPR78 GPRC5B GPRC5C GPRIN1 GPX4 GRB10 GREB1 GRID1 GRID2IP GRIK2 GRIK3 GRIN1 GRIN2A GRIN2D GRIN3B GRIP2 GRK2 GRK7 GRM3 GRM5 GRXCR2 GSC GSE1 GSTM5 GTF2F2 GTF2IRD1 GUCA1A GUCY2D GZMM H1-1 H2AC16 H2AJ H2BC14 H2BC3 H2BC6 H4C6 HAND1 HAPLN3 HAS1 HAS2 HBE1 HBG2 HCK HCN1 HCN2 HDAC4 HDIP1 HECTD4 HECW1 HERC2 HES2 HES3 HGFAC HHEX HIC1 HIF1AN HINT1 HINT3 HIVEP3 HJV HK3 HLA-DQA2 HLA-DRA HLA-E HLCS HLX HMGA1 HMGA2 HMGXB3 HMX1 HMX2 HMX3 HNF1B HNF4G HNRNPC HORMAD1 HOXA1 HOXA13 HOXA2 HOXA7 HOXA9 HOXB13 HOXB7 HOXC12 HOXC4 HOXD10 HOXD11 HOXD12 HOXD13 HOXD3 HOXD9 HPF1 HPN HPSE2 HRAS HS6ST1 HSD17B3 HSF4 HSPA12B HSPA2 HSPB6 HSPB9 HSPBP1 HTATIP2 HTR1A HTR1B HTR1E HTR2A HTR6 HTT ICAM4 ICAM5 ID4 IDE IFFO1 IFNA8 IFT38 IFT52 IGF2BP2 IGFL4 IGLON5 IGSF11 IGSF21 IGSF9B IL17C IL17REL IL31RA IL34 IL4I1 ILDR2 IMPA2 INO80E INPP5A INSRR INTS9 IPO11 IPO9 IQSEC1 IQSEC3 IQUB IRAK1BP1 IRF2BPL IRS2 IRX1 IRX2 IRX3 IRX4 IRX5 ISG15 ISL1 ISL2 ISLR2 ISOC2 ITGAM ITGAX ITGB2 ITGB4 ITGB7 ITIH5 ITM2C ITPK1 ITPKA ITPR3 ITSN2 IZUMO1 IZUMO3 JAG2 JAK3 JAM3 JOSD2 JPH3 JPH4 JSRP1 KANSL1 KAT2A KBTBD12 KCNA1 KCNA5 KCNAB2 KCNB1 KCNB2 KCNC2 KCNE3 KCNG2 KCNH2 KCNH3 KCNJ1 KCNJ12 KCNJ18 KCNJ8 KCNK2 KCNN3 KCNN4 KCNQ1 KCNQ2 KCNQ4 KCNS1 KCNS2 KCNT1 KCP KCTD10 KDM4B KDM4E KDR KHDC1 KIAA0232 KIAA1614 KIF19 KIF1A KIF21A KIF22 KIF2B KIFAP3 KIR2DL3 KIR2DS4 KIRREL3 KLC1 KLF13 KLF14 KLF2 KLF4 KLHDC4 KLHDC7B KLHDC8A KLHL26 KLHL29 KLHL30 KLHL31 KLHL35 KLHL40 KLK11 KMT2C KMT5A KNDC1 KRABD3 KREMEN2 KRT16 KRT18 KRT3 KRT7 KRT72 KRT86 KRTAP10-7 KRTAP12-1 KRTAP17-1 L1TD1 LACTBL1 LAIR2 LAMC3 LAMP5 LAPTM4A LARGE2 LBX1 LBX2 LCN9 LDB2 LECT2 LEFTY1 LEP LGSN LHX1 LHX2 LHX3 LHX4 LHX5 LHX6 LHX8 LHX9 LILRA1 LILRB1 LILRB4 LIMD1 LIMK1 LIN28B LMF1 LMF2 LMNTD1 LMTK3 LMX1A LMX1B LPCAT1 LRFN2 LRG1 LRIT1 LRRC24 LRRC28 LRRC30 LRRC4B LRRC4C LRRK1 LTBP2 LTBP3 LTC4S LXN LY6H LY6L LYPD5 LZTS3 M1AP MAB21L3 MACROD1 MAD1L1 MAEA MAF MAFA MAFB MAFG MAGEL2 MAGI2 MAJIN MALRD1 MAML3 MAP1LC3A MAP3K6 MAPK4 MAPK8IP2 MARCHF1 MARCHF6 MARK4 MAST1 MATK MATN4 MB21D2 MBD1 MBL2 MBP MCF2L MCIDAS MCUR1 MDGA1 MDGA2 MECOM MED15 MEGF11 MEGF6 MEI1 MEI4 MEIOB MEIOC MEIS1 MEIS2 MESP2 METAP1D METAP2 METRN METTL21A METTL2B MFHAS1 MGA MGARP MGAT4D MGAT5 MGAT5B MGMT MICALL2 MIDN MIER2 MINAR1 MINDY2 MITD1 MKNK2 MKRN3 MKX MLLT1 MLNR MLST8 MLYCD MMP16 MMP17 MN1 MNDA MNX1 MOK MORN1 MPRIP MRC2 MRGPRE MRM1 MROH5 MRPS22 MRPS30 MRPS31 MRTFA MS4A15 MS4A3 MSI2 MSL2 MSLN MSR1 MSRA MSRB3 MSX1 MT1B MTAP MTHFR MTMR7 MTSS1 MTUS2 MUC2 MUC22 MUC5AC MUC5B MYBL1 MYBPC1 MYBPC2 MYBPHL MYF6 MYH13 MYH14 MYH6 MYL5 MYL9 MYO15A MYO16 MYO1D MYO1F MYO1G MYO3A MYO9B MYOZ3 MYT1L N4BP1 NAALADL1 NAB2 NAGLU NARF NAT16 NAT2 NAV1 NAV2 NBEA NBEAL2 NCAN NCKAP5L NCOA5 NCOR2 NDEL1 NDRG1 NDUFA10 NDUFA8 NDUFAF6 NDUFS7 NECTIN1 NEFH NEFL NEFM NEIL2 NEIL3 NEK6 NELL2 NEURL1 NEURL3 NEUROD1 NEUROD2 NEUROG1 NEUROG3 NF2 NFATC1 NFATC2 NFIB NFIX NFKB2 NFKBIA NHERF2 NHLRC1 NHP2 NINJ2 NKAPL NKX1-1 NKX2-1 NKX2-2 NKX2-3 NKX2-4 NKX2-5 NKX2-6 NKX2-8 NKX3-2 NKX6-1 NKX6-2 NLRC3 NLRP4 NLRP6 NMT1 NNT NOC4L NOL10 NOL4L NOM1 NOS1 NOS3 NOTCH1 NOTCH3 NOVA2 NOXA1 NPAS3 NPC1 NPFFR1 NPHS1 NPIPB15 NPLOC4 NPTX1 NPY NPY5R NR1D1 NR1I2 NR2E1 NR2F1 NR4A1 NR4A2 NR5A1 NR5A2 NRARP NRG3 NRN1 NRN1L NRP2 NRROS NRXN2 NSD1 NSMCE1 NSMF NT5M NTN1 NTRK1 NTSR2 NUDT1 NUFIP1 NUFIP2 NUP42 NUP58 NUPR2 NUS1 NXN NXPH1 NXPH2 NXPH4 OBP2B OBSCN OCA2 OGDHL OGFOD3 OGFR OLIG2 OLIG3 ONECUT1 ONECUT2 OPRM1 OR10C1 OR10H2 OR10J5 OR10Q1 OR10W1 OR1E1 OR1F1 OR1M1 OR2B3 OR2G6 OR2J2 OR2L13 OR2L8 OR2M2 OR2S2 OR2V2 OR4A15 OR4A5 OR4C13 OR4K17 OR51B5 OR5AL1 OR5B3 OR5D13 OR5F1 OR5M8 OR5T2 OR6B3 OR6K6 OR8J3 OR8K1 OR8K3 OR8S1 OR9Q1 OSBPL5 OSBPL7 OSR1 OSR2 OSTM1 OSTN OTOF OTOS OTP OTUD7A OTX1 OTX2 OVOL1 OXCT2 OXT P2RX4 P2RX7 P2RY2 PABPC1 PADI2 PAIP2B PALLD PAPLN PAPOLA PAPOLB PARN PARP15 PARP8 PAX1 PAX2 PAX3 PAX5 PAX6 PAX8 PAX9 PBX3 PC PCDH15 PCDH17 PCDH7 PCDH8 PCDHA1 PCDHA10 PCDHA11 PCDHA12 PCDHA13 PCDHA2 PCDHA3 PCDHA4 PCDHA5 PCDHA6 PCDHA7 PCDHA8 PCDHAC1 PCDHB10 PCDHB11 PCDHB12 PCDHB13 PCDHB14 PCDHB15 PCDHB16 PCDHB2 PCDHB3 PCDHB4 PCDHB6 PCDHB7 PCDHB8 PCDHB9 PCDHGA1 PCDHGA10 PCDHGA11 PCDHGA12 PCDHGA2 PCDHGA3 PCDHGA5 PCDHGA6 PCDHGA8 PCDHGA9 PCDHGB1 PCDHGB2 PCDHGB3 PCDHGB5 PCDHGB6 PCDHGB7 PCNT PCSK2 PCSK4 PCSK6 PCSK9 PDCD1 PDE10A PDE6B PDGFA PDGFRA PDGFRB PDPN PDX1 PEAR1 PEBP4 PEMT PERCC1 PERM1 PEX10 PEX14 PEX5L PFKP PFN3 PGF PGLYRP1 PHF19 PHF21B PHLDB1 PHOX2A PHOX2B PHPT1 PI15 PI16 PIEZO1 PIEZO2 PIK3R6 PIP4K2A PIP5K1C PIP5KL1 PISD PITRM1 PITX1 PITX2 PITX3 PKD2L2 PKDREJ PKN1 PKNOX2 PKP1 PLA2G6 PLCB2 PLCB3 PLCG2 PLCL2 PLEC PLEKHB1 PLEKHG5 PLEKHO2 PLG PLIN4 PLK5 PLXNA1 PLXNB2 PNPLA1 PNPLA7 PODNL1 POGK POLD1 POLH POLN POMC POTEA POTEC POU3F2 POU3F3 POU4F2 PPDPFL PPFIA3 PPFIA4 PPM1N PPP1R13L PPP1R15A PPP1R3G PPP2R2D PRAC1 PRAC2 PRDM1 PRDM12 PRDM13 PRDM14 PRDM16 PRDM6 PRDM8 PRDM9 PRELID3A PRELP PRIMA1 PRKAG2 PRKAR1B PRKCZ PRKD2 PRKN PRLHR PROCA1 PROP1 PRR12 PRR15 PRR16 PRR35 PRR36 PRRT1B PRRT3 PRRX1 PRSS16 PRSS55 PSD PSMB7 PTBP2 PTCH1 PTF1A PTGER4 PTGIS PTHLH PTK6 PTP4A2 PTPN2 PTPRM PTPRN2 PTPRS PTPRT PTX4 PWWP2B PXDC1 PXDNL PYGB PYGL PYHIN1 QDPR QKI QSOX2 RAB12 RAB40C RABL6 RACGAP1 RADIL RAI1 RALBP1 RALGAPA1 RALGAPA2 RALGDS RAP1GAP RAP1GAP2 RASA3 RASAL3 RASGEF1C RASL10A RASSF1 RAX RBBP8NL RBFOX3 RBM19 RBM46 RBMS1 RBPJL RBPMS RBSN RCC2 RCN3 RD3 REEP3 REEP6 REG1A REG3G RESP18 RFX2 RGCC RGMA RGR RGS10 RGS12 RGS18 RGS20 RGS3 RHBDL1 RHBG RHCG RHOD RHOF RIMBP2 RIMS1 RIN3 RINL RIPPLY3 RLF RMI2 RNF111 RNF126 RNF130 RNF17 RNF19A RNF207 RNF212 RNF216 RNF220 RNF222 RNF224 RNH1 RP1 RPH3A RPL22 RPL23 RPL3 RPRD1B RPS19BP1 RPS6KB2 RPTOR RPUSD1 RRAD RRAGC RSKR RSPO2 RSU1 RTN4R RTN4RL2 RTP5 RUNDC3A RUNX2 RUNX3 RXFP3 RXRA RYK RYR1 S100A7 S1PR5 SACK1F SAFB2 SALL1 SALL3 SATB2 SBNO2 SCAND3 SCAPER SCARB1 SCARF1 SCARF2 SCN4A SCN8A SCNN1A SCRIB SCT SCUBE1 SDC1 SDHAF1 SDK1 SEC63 SECTM1 SEMA3F SEMA6B SEPSECS SEPTIN9 SERPINB5 SERPINB9 SEZ6L2 SFMBT2 SFRP2 SFSWAP SFTPD SGCZ SGK1 SH2D3A SH2D3C SH3BP4 SH3GL1 SH3GL3 SH3GLB1 SH3PXD2B SH3TC1 SHANK1 SHANK2 SHC2 SHCBP1L SHH SHISAL1 SHOX2 SHQ1 SIGIRR SIGLEC10 SIM1 SIM2 SIPA1 SIPA1L3 SIX1 SIX2 SIX3 SKAP2 SKI SKOR1 SKOR2 SLC12A5 SLC12A7 SLC12A9 SLC14A1 SLC15A3 SLC16A5 SLC16A8 SLC17A6 SLC17A7 SLC17A9 SLC19A1 SLC20A2 SLC22A23 SLC24A2 SLC25A10 SLC25A47 SLC26A8 SLC2A14 SLC32A1 SLC35D3 SLC35D4 SLC35F3 SLC38A10 SLC38A11 SLC38A12 SLC38A8 SLC39A10 SLC39A12 SLC41A2 SLC44A2 SLC49A3 SLC4A10 SLC6A1 SLC6A19 SLC6A3 SLC6A5 SLC8A2 SLC9A3 SLCO3A1 SLCO5A1 SMAD3 SMAD6 SMAD7 SMCHD1 SMIM22 SMIM24 SMIM30 SMIM45 SMTN SMYD4 SNED1 SNPH SNTB1 SNTG2 SNX29 SNX33 SNX5 SOCS3 SOD3 SORBS2 SORCS1 SORCS2 SORCS3 SORL1 SOWAHA SOX17 SOX6 SOX8 SP6 SP8 SP9 SPAG6 SPATA18 SPATA2L SPATA31C2 SPATC1 SPATS1 SPDYA SPEF2 SPEG SPG7 SPIDR SPMAP2 SPPL2B SPRED2 SPRED3 SPSB1 SPSB4 SPTBN1 SPTLC2 SRC SRCIN1 SRGAP3 SRRM4 SRXN1 SSB SSC5D SSH1 SSTR1 SSTR5 ST18 ST6GAL2 STAB1 STAG3 STAP2 STAT3 STK10 STK24 STK3 STK32C STMN3 STOM STPG2 STRBP STX2 SUGCT SULT2B1 SURF4 SUSD4 SWT1 SYCE2 SYCP2L SYDE1 SYMPK SYNGR3 SYNGR4 SYT2 SYT3 SYT7 TAC1 TAC4 TAFA2 TAFA5 TAL1 TANC1 TAS1R3 TBC1D15 TBC1D17 TBC1D28 TBC1D2B TBC1D31 TBC1D5 TBCA TBPL2 TBR1 TBX1 TBX15 TBX18 TBX20 TBX3 TBX4 TBX5 TBXT TCERG1L TCF20 TCF21 TCF24 TCF3 TCF7L1 TCHH TCHP TCIRG1 TCL1A TCP11 TDRD10 TDRD5 TECTA TECTB TEDC1 TEKT4 TENM2 TERT TESC TEX35 TF TFAP2A TFAP2B TFAP2C TFAP2E TFCP2L1 TFEB THADA THBS1 THPO THSD4 TIFAB TIGD7 TIGIT TIMM44 TK1 TLE3 TLE7 TLL2 TLN1 TLR5 TLX1 TLX2 TLX3 TMC6 TMEM121 TMEM130 TMEM132E TMEM145 TMEM171 TMEM179 TMEM18 TMEM181 TMEM250 TMEM255B TMEM275 TMEM45A TMEM54 TMIE TMTC1 TNFSF9 TNIP2 TNNI2 TNNT3 TNRC6C TNS1 TNXB TOLLIP TOR4A TP73 TPM1 TPM4 TPPP TPTE TRABD2B TRAF2 TRAF3 TRAF3IP3 TRAPPC11 TRAPPC9 TRARG1 TRH TRHDE TRIM25 TRIM27 TRIM29 TRIM36 TRIM49B TRIM51 TRIM58 TRIM64C TRIM77 TRMT1 TRPM1 TRPM2 TRPM4 TRPM5 TRPM8 TRPS1 TSC2 TSC22D4 TSHZ3 TSNARE1 TSPAN17 TSPAN4 TSPEAR TSSK6 TTBK1 TTC34 TTC6 TTLL10 TTLL8 TTYH1 TUBA3C TUBA3E TUBB6 TULP1 TUSC1 TWIST1 TWIST2 TXNRD1 UBD UBE2E1 UBE2F UBE2I UBE2QL1 UBE3C UBL4B UBXN2A UCKL1 UCP3 UHRF2 ULBP1 ULK4 UMOD UNC13A UNC13D UNC5A UNC93B1 UNCX UPF1 URI1 USHBP1 USP12 USP2 USP29 USP3 USP36 USP54 UTP6 VANGL1 VAPA VASH1 VAV1 VAV2 VAX1 VAX2 VEGFB VGLL2 VIPR2 VMA22 VMO1 VPS26C VSTM2B VSTM2L VSX1 WAPL WDR11 WDR24 WDR35 WDR41 WDR7 WDR86 WDR90 WFIKKN1 WIPF3 WIPI2 WNK2 WNK4 WNT3A WNT6 WNT7A WNT7B WRAP73 WT1 WWP2 XKR4 XKR7 XPNPEP1 YAE1 YJU2B YPEL1 YWHAE ZAP70 ZAR1 ZBED11 ZBTB10 ZBTB17 ZBTB18 ZBTB7A ZC3H12A ZC3H12D ZC3H18 ZC3H3 ZC3HAV1 ZCCHC14 ZCCHC8 ZDHHC1 ZDHHC19 ZDHHC7 ZDHHC8 ZER1 ZFAND3 ZFHX3 ZFP36 ZFP36L1 ZFP36L2 ZFP41 ZFP42 ZFP90 ZFPM1 ZFR2 ZFTRAF1 ZFYVE28 ZIC1 ZIC2 ZIC4 ZIC5 ZMYM1 ZMYND10 ZMYND8 ZNF132 ZNF143 ZNF154 ZNF175 ZNF207 ZNF219 ZNF236 ZNF248 ZNF251 ZNF253 ZNF267 ZNF273 ZNF274 ZNF276 ZNF292 ZNF333 ZNF33A ZNF341 ZNF37A ZNF385D ZNF395 ZNF418 ZNF420 ZNF503 ZNF507 ZNF518B ZNF534 ZNF536 ZNF541 ZNF564 ZNF565 ZNF577 ZNF585B ZNF587B ZNF648 ZNF676 ZNF678 ZNF706 ZNF707 ZNF709 ZNF710 ZNF716 ZNF718 ZNF724 ZNF729 ZNF735 ZNF764 ZNF776 ZNF777 ZNF782 ZNF804B ZNF814 ZNF99 ZNG1E ZNRF3 ZPBP ZPBP2 ZSCAN1 ZSCAN10 ZSCAN18
Column: 43018_2022_415_MOESM8_ESM.xlsx-Extended_Data_Fig_1b-ENSEMBL; 43018_2022_415_MOESM8_ESM.xlsx-Extended_Data_Fig_1c-ENSEMBL

Genes (2062): A1BG A3GALT2 AATF ABAT ABCA2 ABCB9 ABCC9 ABCD3 ABHD12B ABHD16B ABHD8 ABLIM2 ABR ABT1 ACACB ACAN ACSF3 ACTA1 ACTG1 ACTL6B ACTN3 ACTR3B ACTRT2 ACVRL1 ADAM19 ADAM29 ADAM8 ADAMTS10 ADAMTS15 ADAMTS2 ADAMTS20 ADAMTS7 ADAMTSL2 ADAP1 ADCK2 ADCY1 ADCY2 ADCYAP1R1 ADD1 ADGRA1 ADGRA2 ADGRB1 ADGRB2 ADGRD1 ADGRG1 ADGRL4 ADH1B ADHFE1 ADM2 ADORA2B ADRA1A ADRA2A ADRA2B ADRA2C ADRB3 AGA AGAP1 AGAP2 AGPAT2 AGPAT3 AGRN AHNAK AIRE AK3 AK7 AKNA AKR7L ALCAM ALG10 ALG10B ALPK3 ALS2CL ALX1 ALX3 ALX4 AMH AMPD2 AMZ1 ANG ANK1 ANKK1 ANKMY1 ANKRD13B ANKRD23 ANKRD24 ANKRD27 ANKRD30A ANKRD30B ANKRD33B ANKRD35 ANKS1A ANO3 ANO4 ANXA2 AP2A2 AP5Z1 APBA2 APBB1IP APC2 APLP1 ARAP1 ARAP3 ARHGAP39 ARHGAP45 ARHGDIG ARHGEF10 ARHGEF17 ARHGEF33 ARHGEF4 ARID1B ARID3C ARL5C ARL8B ASAP2 ASB10 ASB18 ASCL4 ASIC2 ASPG ASS1 ATF7IP2 ATOH1 ATP10A ATP11A ATP13A3 ATP2C2 ATP8B2 ATP8B3 ATP9B ATXN10 AVP AVPR1A B3GNT2 B3GNT6 B4GALNT1 BAHCC1 BAIAP2 BARHL1 BARHL2 BARX1 BARX2 BBIP1 BCAN BCAS1 BCL11B BCL2L11 BEST2 BHLHE23 BHMT BMP1 BMPER BNIP3 BOD1L2 BOP1 BRD9 BRSK2 BSND BST1 BSX BTBD17 BTNL3 BUB3 C12orf42 C12orf56 C14orf180 C14orf39 C16orf96 C17orf107 C1QL1 C1QL4 C1QTNF8 C1orf141 C1orf87 C1orf94 C2CD3 C2CD4C C2CD4D C3 C5orf52 C6orf132 C6orf58 C6orf62 CA4 CA5A CACNA1A CACNA1B CACNA1E CACNA1G CACNA1H CACNA1I CACNA2D4 CACNG3 CACTIN CALCB CALN1 CAMK2B CAMK2N1 CAMKMT CAPN15 CAPN2 CARD11 CARM1 CARMIL2 CASZ1 CAVIN2 CBFA2T3 CBLN1 CCDC13 CCDC154 CCDC157 CCDC166 CCDC167 CCDC177 CCDC187 CCDC40 CCDC60 CCDC81 CCDC85C CCDC88B CCDC88C CCDC91 CCDC9B CCK CCND3 CCNE1 CCNG1 CCNI2 CCNP CCT8L2 CD109 CD163L1 CD1B CD1E CD24 CD248 CD300A CD34 CD81 CD8A CDC25B CDC34 CDC42BPB CDC42SE2 CDCA4 CDH17 CDH18 CDH22 CDH26 CDH4 CDHR2 CDHR5 CDK12 CDK5R1 CDKL3 CDKN2A CDKN3 CDS2 CDX2 CEACAM3 CELF3 CELF4 CELF5 CELSR3 CENPW CEP170B CEP295NL CERKL CERS3 CES3 CFAP144 CFAP157 CFAP251 CFAP46 CFAP99 CFHR4 CFTR CGB1 CGGBP1 CHAT CHD2 CHD5 CHD7 CHFR CHL1 CHLSN CHRD CHRM3 CHRNE CHST3 CHSY3 CIDEC CILP2 CIMAP1D CIROZ CIRSR CITED4 CKLF-CMTM1 CKM CLDN11 CLDN23 CLDN4 CLDN6 CLEC14A CLEC3A CLEC4C CLEC6A CLIC6 CLXN CMIP CNBD1 CNGB1 CNGB3 CNTN4 COL12A1 COL18A1 COL20A1 COL26A1 COL4A1 COL4A2 COL5A1 COL6A1 COL6A2 COL9A2 COLEC11 COMMD3-BMI1 COQ10B CORO1A CORO1C CORO2B COX10 COX18 COX4I1 COX7A1 COX7B2 COXFA4L2 CPE CPEB3 CPLANE2 CPLX1 CPLX2 CPN1 CPNE7 CPNE8 CPXM2 CPZ CR1L CRACDL CRB2 CREB5 CRHBP CRIM1 CRIPTO CRISPLD1 CRISPLD2 CROCC CROCC2 CRP CRYAB CRYGD CRYGN CSF3R CSMD3 CSNK1A1L CSNK1D CSNK1G3 CSRNP2 CTBP2 CTDP1 CTIF CTNNA2 CTNND2 CTSZ CUEDC1 CUL9 CUX2 CXCL5 CYP26C1 CYP2B6 CYREN CYS1 CYTH1 CYTH2 DAB2IP DBX1 DCBLD1 DCHS2 DCLK1 DCSTAMP DCTD DCTN1 DDAH2 DEFA5 DEFB115 DENND2A DENND3 DGKD DGKQ DHH DIABLO DICER1 DIDO1 DIO3 DIP2C DLEU7 DLGAP1 DLGAP2 DLGAP3 DLK1 DLL3 DLX1 DLX2 DLX4 DMBX1 DMGDH DMRT1 DMRT2 DMRT3 DMRTA2 DNAAF3 DNAAF5 DNAH1 DNAH17 DNAH2 DNAH5 DNAJA3 DNAJB12 DNAJB5 DNM2 DNMT3A DOCK1 DOCK3 DOT1L DPEP1 DPF3 DPP6 DPPA3 DPYS DRC11L DRD4 DRD5 DSC3 DSCAML1 DTNB DTX1 DUOX1 DUOX2 DUOXA2 DUSP26 DUSP29 DUSP4 DYNLT5 E2F4 E2F8 E4F1 EBF2 EBF3 EBF4 ECRG4 EDAR EDDM3B EED EEF1A2 EEFSEC EEPD1 EFNA1 EFNA2 EFR3A EFR3B EHD1 EHMT1 EID3 EIF3F EIF5 EIPR1 ELANE ELAPOR2 ELAVL2 ELAVL4 ELFN1 ELFN2 ELOVL6 EMB EMILIN2 EMP2 EMX1 EMX2 EN1 EN2 ENTPD2 ENTREP1 EOMES EPB41L1 EPB41L4B EPHA10 EPHA2 EPHA3 EPHA6 EPHB1 EPHB6 EPHX3 EPN1 EPS8L1 ERCC1 ERG ESPN ESPNL ESRP2 ESRRG ETS1 ETV2 ETV3 EVPL EVX1 EVX2 EXOC1L EXOC3L4 EXOSC2 EYA1 F10 FAM163B FAM170A FAM20A FAM217A FAM53A FAM53B FAM78A FAM8A1 FANCC FARP1 FAT1 FBLN7 FBN3 FBXL16 FBXL18 FBXL20 FBXO17 FBXO34 FBXO41 FCAR FCGR1A FERD3L FEZF1 FEZF2 FFAR2 FGF12 FGF5 FGF8 FGF9 FGFBP1 FGFR3 FGFRL1 FGR FHAD1 FLT4 FMNL1 FMO5 FOCAD FOLH1 FOSL2 FOXA2 FOXB1 FOXB2 FOXC1 FOXD1 FOXD2 FOXD4 FOXD4L5 FOXE1 FOXF1 FOXF2 FOXI1 FOXI2 FOXL1 FOXL2 FOXO6 FOXP1 FOXP2 FOXP4 FRAT1 FRMD1 FSCN2 FZD10 FZD2 FZD5 FZD8 GAA GABRA2 GABRB3 GABRD GABRG1 GABRG2 GABRG3 GAD1 GADD45G GALM GALNT17 GALNT9 GALP GALR1 GAREM1 GAREM2 GARIN5B GAS2L1 GAS6 GATA2 GATA3 GATA4 GATA6 GBX2 GCC1 GCGR GCK GCM2 GCN1 GDF1 GDF6 GDF7 GDNF GFI1B GFOD1 GFRA1 GFRA2 GHR GHSR GINS2 GJA3 GJB2 GJB6 GLG1 GLI2 GLI3 GLRX3 GLS2 GMDS GMPR GNB1L GNG13 GNG7 GNGT1 GNPDA2 GOLM1 GOT2 GP6 GP9 GPAT3 GPC1 GPNMB GPR12 GPR132 GPR20 GPR39 GPR62 GPR78 GPRC5B GPRC5C GPRIN1 GPX4 GRB10 GREB1 GRID1 GRID2IP GRIK2 GRIK3 GRIN1 GRIN2A GRIN2D GRIN3B GRIP2 GRK2 GRK7 GRM3 GRM5 GRXCR2 GSC GSE1 GSTM5 GTF2F2 GTF2IRD1 GUCA1A GUCY2D GZMM H1-1 H2AC16 H2AJ H2BC14 H2BC3 H2BC6 H4C6 HAND1 HAPLN3 HAS1 HAS2 HBE1 HBG2 HCK HCN1 HCN2 HDAC4 HDIP1 HECTD4 HECW1 HERC2 HES2 HES3 HGFAC HHEX HIC1 HIF1AN HINT1 HINT3 HIVEP3 HJV HK3 HLA-DQA2 HLA-DRA HLA-E HLCS HLX HMGA1 HMGA2 HMGXB3 HMX1 HMX2 HMX3 HNF1B HNF4G HNRNPC HORMAD1 HOXA1 HOXA13 HOXA2 HOXA7 HOXA9 HOXB13 HOXB7 HOXC12 HOXC4 HOXD10 HOXD11 HOXD12 HOXD13 HOXD3 HOXD9 HPF1 HPN HPSE2 HRAS HS6ST1 HSD17B3 HSF4 HSPA12B HSPA2 HSPB6 HSPB9 HSPBP1 HTATIP2 HTR1A HTR1B HTR1E HTR2A HTR6 HTT ICAM4 ICAM5 ID4 IDE IFFO1 IFNA8 IFT38 IFT52 IGF2BP2 IGFL4 IGLON5 IGSF11 IGSF21 IGSF9B IL17C IL17REL IL31RA IL34 IL4I1 ILDR2 IMPA2 INO80E INPP5A INSRR INTS9 IPO9 IQSEC1 IQSEC3 IQUB IRAK1BP1 IRF2BPL IRS2 IRX1 IRX2 IRX3 IRX4 IRX5 ISG15 ISL1 ISL2 ISLR2 ISOC2 ITGAM ITGAX ITGB2 ITGB4 ITGB7 ITIH5 ITM2C ITPK1 ITPKA ITPR3 ITSN2 IZUMO1 IZUMO3 JAG2 JAK3 JAM3 JOSD2 JPH3 JPH4 JSRP1 KANSL1 KAT2A KBTBD12 KCNA1 KCNA5 KCNAB2 KCNB1 KCNB2 KCNC2 KCNE3 KCNG2 KCNH2 KCNH3 KCNJ1 KCNJ12 KCNJ18 KCNJ8 KCNK2 KCNN3 KCNN4 KCNQ1 KCNQ2 KCNQ4 KCNS1 KCNS2 KCNT1 KCP KCTD10 KDM4B KDM4E KDR KHDC1 KIAA0232 KIAA1614 KIF19 KIF1A KIF21A KIF22 KIF2B KIFAP3 KIR2DL3 KIR2DS4 KIRREL3 KLC1 KLF13 KLF14 KLF2 KLF4 KLHDC4 KLHDC7B KLHDC8A KLHL26 KLHL29 KLHL30 KLHL31 KLHL35 KLHL40 KLK11 KMT2C KMT5A KNDC1 KRABD3 KREMEN2 KRT16 KRT18 KRT3 KRT7 KRT72 KRT86 KRTAP10-7 KRTAP12-1 KRTAP17-1 L1TD1 LACTBL1 LAIR2 LAMC3 LAMP5 LAPTM4A LARGE2 LBX1 LBX2 LCN9 LDB2 LECT2 LEFTY1 LEP LGSN LHX1 LHX2 LHX3 LHX4 LHX5 LHX6 LHX8 LHX9 LILRA1 LILRB1 LILRB4 LIMD1 LIMK1 LIN28B LMF1 LMF2 LMNTD1 LMTK3 LMX1A LMX1B LPCAT1 LRFN2 LRG1 LRIT1 LRRC24 LRRC28 LRRC30 LRRC4B LRRC4C LRRK1 LTBP2 LTBP3 LTC4S LXN LY6H LY6L LYPD5 LZTS3 M1AP MAB21L3 MACROD1 MAD1L1 MAEA MAF MAFA MAFB MAFG MAGEL2 MAGI2 MAJIN MALRD1 MAML3 MAP1LC3A MAP3K6 MAPK4 MAPK8IP2 MARCHF1 MARCHF6 MARK4 MAST1 MATK MATN4 MB21D2 MBD1 MBL2 MBP MCF2L MCIDAS MCUR1 MDGA1 MDGA2 MECOM MED15 MEGF11 MEGF6 MEI1 MEI4 MEIOB MEIOC MEIS1 MEIS2 MESP2 METAP1D METAP2 METRN METTL21A METTL2B MFHAS1 MGA MGARP MGAT4D MGAT5 MGAT5B MGMT MICALL2 MIDN MIER2 MINAR1 MINDY2 MITD1 MKNK2 MKRN3 MKX MLLT1 MLNR MLST8 MLYCD MMP16 MMP17 MN1 MNDA MNX1 MOK MORN1 MPRIP MRC2 MRGPRE MRM1 MROH5 MRPS22 MRPS30 MRPS31 MRTFA MS4A15 MS4A3 MSI2 MSL2 MSLN MSR1 MSRA MSRB3 MSX1 MT1B MTAP MTHFR MTMR7 MTSS1 MTUS2 MUC2 MUC22 MUC5AC MUC5B MYBL1 MYBPC1 MYBPC2 MYBPHL MYF6 MYH13 MYH14 MYH6 MYL5 MYL9 MYO15A MYO16 MYO1D MYO1F MYO1G MYO3A MYO9B MYOZ3 MYT1L N4BP1 NAALADL1 NAB2 NAGLU NARF NAT16 NAT2 NAV1 NAV2 NBEA NBEAL2 NCAN NCKAP5L NCOA5 NCOR2 NDEL1 NDRG1 NDUFA10 NDUFA8 NDUFAF6 NDUFS7 NECTIN1 NEFH NEFL NEFM NEIL2 NEIL3 NEK6 NELL2 NEURL1 NEURL3 NEUROD1 NEUROD2 NEUROG1 NEUROG3 NF2 NFATC1 NFATC2 NFIB NFIX NFKB2 NFKBIA NHERF2 NHLRC1 NHP2 NINJ2 NKAPL NKX1-1 NKX2-1 NKX2-2 NKX2-3 NKX2-4 NKX2-5 NKX2-6 NKX2-8 NKX3-2 NKX6-1 NKX6-2 NLRC3 NLRP4 NLRP6 NMT1 NNT NOC4L NOL10 NOL4L NOM1 NOS1 NOS3 NOTCH1 NOTCH3 NOVA2 NOXA1 NPAS3 NPC1 NPFFR1 NPHS1 NPIPB15 NPLOC4 NPTX1 NPY NPY5R NR1D1 NR1I2 NR2E1 NR2F1 NR4A1 NR4A2 NR5A1 NR5A2 NRARP NRG3 NRN1 NRN1L NRP2 NRROS NRXN2 NSD1 NSMCE1 NSMF NT5M NTN1 NTRK1 NTSR2 NUDT1 NUFIP1 NUFIP2 NUP42 NUP58 NUPR2 NUS1 NXN NXPH1 NXPH2 NXPH4 OBP2B OBSCN OCA2 OGDHL OGFOD3 OGFR OLIG2 OLIG3 ONECUT1 ONECUT2 OPRM1 OR10C1 OR10H2 OR10J5 OR10Q1 OR10W1 OR1E1 OR1F1 OR1M1 OR2B3 OR2G6 OR2J2 OR2L13 OR2L8 OR2M2 OR2S2 OR2V2 OR4A15 OR4A5 OR4C13 OR4K17 OR51B5 OR5AL1 OR5B3 OR5D13 OR5F1 OR5M8 OR5T2 OR6B3 OR6K6 OR8J3 OR8K1 OR8K3 OR8S1 OR9G9 OR9Q1 OSBPL5 OSBPL7 OSR1 OSR2 OSTM1 OSTN OTOF OTOS OTP OTUD7A OTX1 OTX2 OVOL1 OXCT2 OXT P2RX4 P2RX7 P2RY2 PABPC1 PADI2 PAIP2B PALLD PAPLN PAPOLA PAPOLB PARN PARP15 PARP8 PAX1 PAX2 PAX3 PAX5 PAX6 PAX8 PAX9 PBX3 PC PCDH15 PCDH17 PCDH7 PCDH8 PCDHA1 PCDHA10 PCDHA11 PCDHA12 PCDHA13 PCDHA2 PCDHA3 PCDHA4 PCDHA5 PCDHA6 PCDHA7 PCDHA8 PCDHAC1 PCDHB10 PCDHB11 PCDHB12 PCDHB13 PCDHB14 PCDHB15 PCDHB16 PCDHB2 PCDHB3 PCDHB4 PCDHB6 PCDHB7 PCDHB8 PCDHB9 PCDHGA1 PCDHGA10 PCDHGA11 PCDHGA12 PCDHGA2 PCDHGA3 PCDHGA5 PCDHGA6 PCDHGA8 PCDHGA9 PCDHGB1 PCDHGB2 PCDHGB3 PCDHGB5 PCDHGB6 PCDHGB7 PCNT PCSK2 PCSK4 PCSK6 PCSK9 PDCD1 PDE10A PDE6B PDGFA PDGFRA PDGFRB PDPN PDX1 PEAR1 PEBP4 PEMT PERCC1 PERM1 PEX10 PEX14 PEX5L PFKP PFN3 PGF PGLYRP1 PHF19 PHF21B PHLDB1 PHOSPHO2-KLHL23 PHOX2A PHOX2B PHPT1 PI15 PI16 PIEZO1 PIEZO2 PIK3R6 PIP4K2A PIP5K1C PIP5KL1 PISD PITRM1 PITX1 PITX2 PITX3 PKD2L2 PKDREJ PKN1 PKNOX2 PKP1 PLA2G6 PLCB2 PLCB3 PLCG2 PLCL2 PLEC PLEKHB1 PLEKHG5 PLEKHO2 PLG PLIN4 PLK5 PLXNA1 PLXNB2 PNPLA1 PNPLA7 PODNL1 POGK POLD1 POLH POLN POMC POTEA POTEC POU3F2 POU3F3 POU4F2 PPDPFL PPFIA3 PPFIA4 PPM1N PPP1R13L PPP1R15A PPP1R3G PPP2R2D PRAC1 PRAC2 PRDM1 PRDM12 PRDM13 PRDM14 PRDM16 PRDM6 PRDM8 PRDM9 PRELID3A PRELP PRIMA1 PRKAG2 PRKAR1B PRKCZ PRKD2 PRKN PRLHR PROCA1 PROP1 PRR12 PRR15 PRR16 PRR35 PRR36 PRRT1B PRRT3 PRRX1 PRSS16 PRSS55 PSD PSMB7 PTBP2 PTCH1 PTF1A PTGER4 PTGIS PTHLH PTK6 PTP4A2 PTPN2 PTPRM PTPRN2 PTPRS PTPRT PTX4 PWWP2B PXDC1 PXDNL PYGB PYGL PYHIN1 QDPR QKI QSOX2 RAB12 RAB40C RABL6 RACGAP1 RADIL RAI1 RALBP1 RALGAPA1 RALGAPA2 RALGDS RAP1GAP RAP1GAP2 RASA3 RASAL3 RASGEF1C RASL10A RASSF1 RAX RBBP8NL RBFOX3 RBM19 RBM46 RBMS1 RBPJL RBPMS RBSN RCC2 RCN3 RD3 REEP3 REEP6 REG1A REG3G RESP18 RFX2 RGCC RGMA RGR RGS10 RGS12 RGS18 RGS20 RGS3 RHBDL1 RHBG RHCG RHOD RHOF RIMBP2 RIMS1 RIN3 RINL RIPPLY3 RLF RMI2 RNF111 RNF126 RNF130 RNF17 RNF19A RNF207 RNF212 RNF216 RNF220 RNF222 RNF224 RNH1 RP1 RPH3A RPL22 RPL23 RPL3 RPRD1B RPS19BP1 RPS6KB2 RPTOR RPUSD1 RRAD RRAGC RSKR RSPO2 RSU1 RTN4R RTN4RL2 RTP5 RUNDC3A RUNX2 RUNX3 RXFP3 RXRA RYK RYR1 S100A7 S1PR5 SACK1F SAFB2 SALL1 SALL3 SATB2 SBNO2 SCAND3 SCAPER SCARB1 SCARF1 SCARF2 SCN4A SCN8A SCNN1A SCRIB SCT SCUBE1 SDC1 SDHAF1 SDK1 SEC63 SECTM1 SEMA3F SEMA6B SEPSECS SEPTIN9 SERPINB5 SERPINB9 SEZ6L2 SFMBT2 SFRP2 SFSWAP SFTPD SGCZ SGK1 SH2D3A SH2D3C SH3BP4 SH3GL1 SH3GL3 SH3GLB1 SH3PXD2B SH3TC1 SHANK1 SHANK2 SHC2 SHCBP1L SHH SHISAL1 SHOX2 SHQ1 SIGIRR SIGLEC10 SIM1 SIM2 SIPA1 SIPA1L3 SIX1 SIX2 SIX3 SKAP2 SKI SKOR1 SKOR2 SLC12A5 SLC12A7 SLC12A9 SLC14A1 SLC15A3 SLC16A5 SLC16A8 SLC17A6 SLC17A7 SLC17A9 SLC19A1 SLC20A2 SLC22A23 SLC24A2 SLC25A10 SLC25A47 SLC26A8 SLC2A14 SLC32A1 SLC35D3 SLC35D4 SLC35F3 SLC38A10 SLC38A11 SLC38A12 SLC38A8 SLC39A10 SLC39A12 SLC41A2 SLC44A2 SLC49A3 SLC4A10 SLC6A1 SLC6A19 SLC6A3 SLC6A5 SLC8A2 SLC9A3 SLCO3A1 SLCO5A1 SMAD3 SMAD6 SMAD7 SMCHD1 SMIM22 SMIM24 SMIM30 SMIM45 SMTN SMYD4 SNED1 SNPH SNTB1 SNTG2 SNX29 SNX33 SNX5 SOCS3 SOD3 SORBS2 SORCS1 SORCS2 SORCS3 SORL1 SOWAHA SOX17 SOX6 SOX8 SP6 SP8 SP9 SPAG6 SPATA18 SPATA2L SPATA31C2 SPATC1 SPATS1 SPDYA SPEF2 SPEG SPG7 SPIDR SPMAP2 SPPL2B SPRED2 SPRED3 SPSB1 SPSB4 SPTBN1 SPTLC2 SRC SRCIN1 SRGAP3 SRRM4 SRXN1 SSB SSC5D SSH1 SSTR1 SSTR5 ST18 ST6GAL2 STAB1 STAG3 STAP2 STAT3 STK10 STK24 STK3 STK32C STMN3 STOM STPG2 STRBP STX2 SUGCT SULT2B1 SURF4 SUSD4 SWT1 SYCE2 SYCP2L SYDE1 SYMPK SYNGR3 SYNGR4 SYT2 SYT3 SYT7 TAC1 TAC4 TAFA2 TAFA5 TAL1 TANC1 TAS1R3 TBC1D15 TBC1D17 TBC1D28 TBC1D2B TBC1D31 TBC1D5 TBCA TBPL2 TBR1 TBX1 TBX15 TBX18 TBX20 TBX3 TBX4 TBX5 TBXT TCERG1L TCF20 TCF21 TCF24 TCF3 TCF7L1 TCHH TCHP TCIRG1 TCL1A TCP11 TDRD10 TDRD5 TECTA TECTB TEDC1 TEKT4 TENM2 TERT TESC TEX35 TF TFAP2A TFAP2B TFAP2C TFAP2E TFCP2L1 TFEB THADA THBS1 THPO THSD4 TIFAB TIGD7 TIGIT TIMM44 TK1 TLE3 TLE7 TLL2 TLN1 TLR5 TLX1 TLX2 TLX3 TMC6 TMEM121 TMEM130 TMEM132E TMEM145 TMEM171 TMEM179 TMEM18 TMEM181 TMEM250 TMEM255B TMEM275 TMEM45A TMEM54 TMIE TMTC1 TNFSF9 TNIP2 TNNI2 TNNT3 TNRC6C TNS1 TNXB TOLLIP TOR4A TP73 TPM1 TPM4 TPPP TPTE TRABD2B TRAF2 TRAF3 TRAF3IP3 TRAPPC11 TRAPPC9 TRARG1 TRH TRHDE TRIM25 TRIM27 TRIM29 TRIM36 TRIM49B TRIM51 TRIM58 TRIM64C TRIM77 TRMT1 TRPM1 TRPM2 TRPM4 TRPM5 TRPM8 TRPS1 TSC2 TSC22D4 TSHZ3 TSNARE1 TSPAN17 TSPAN4 TSPEAR TSSK6 TTBK1 TTC34 TTC6 TTLL10 TTLL8 TTYH1 TUBA3C TUBA3E TUBB6 TULP1 TUSC1 TWIST1 TWIST2 TXNRD1 UBD UBE2E1 UBE2F UBE2I UBE2QL1 UBE3C UBL4B UBXN2A UCKL1 UCP3 UHRF2 ULBP1 ULK4 UMOD UNC13A UNC13D UNC5A UNC93B1 UNCX UPF1 URI1 USHBP1 USP12 USP2 USP29 USP3 USP36 USP54 UTP6 VANGL1 VAPA VASH1 VAV1 VAV2 VAX1 VAX2 VEGFB VGLL2 VIPR2 VMA22 VMO1 VPS26C VSTM2B VSTM2L VSX1 WAPL WDR11 WDR24 WDR35 WDR41 WDR7 WDR86 WDR90 WFIKKN1 WIPF3 WIPI2 WNK2 WNK4 WNT3A WNT6 WNT7A WNT7B WRAP73 WT1 WWP2 XKR4 XKR7 XPNPEP1 YAE1 YJU2B YPEL1 YWHAE ZAP70 ZAR1 ZBED11 ZBTB10 ZBTB17 ZBTB18 ZBTB7A ZC3H12A ZC3H12D ZC3H18 ZC3H3 ZC3HAV1 ZCCHC14 ZCCHC8 ZDHHC1 ZDHHC19 ZDHHC7 ZDHHC8 ZER1 ZFAND3 ZFHX3 ZFP36 ZFP36L1 ZFP36L2 ZFP41 ZFP42 ZFP90 ZFPM1 ZFR2 ZFTRAF1 ZFYVE28 ZIC1 ZIC2 ZIC4 ZIC5 ZMYM1 ZMYND10 ZMYND8 ZNF132 ZNF143 ZNF154 ZNF175 ZNF207 ZNF219 ZNF236 ZNF248 ZNF251 ZNF253 ZNF267 ZNF273 ZNF274 ZNF276 ZNF292 ZNF333 ZNF33A ZNF341 ZNF37A ZNF385D ZNF395 ZNF418 ZNF420 ZNF503 ZNF507 ZNF518B ZNF534 ZNF536 ZNF541 ZNF564 ZNF565 ZNF577 ZNF585B ZNF587B ZNF648 ZNF676 ZNF678 ZNF706 ZNF707 ZNF709 ZNF710 ZNF716 ZNF718 ZNF722 ZNF724 ZNF729 ZNF735 ZNF764 ZNF776 ZNF777 ZNF782 ZNF804B ZNF814 ZNF99 ZNG1E ZNRF3 ZPBP ZPBP2 ZSCAN1 ZSCAN10 ZSCAN18
Column: 43018_2022_415_MOESM8_ESM.xlsx-Extended_Data_Fig_1b-SYMBOL; 43018_2022_415_MOESM8_ESM.xlsx-Extended_Data_Fig_1c-SYMBOL

Paper: PMC9586870 (part 1 of 3)
